Gene lists read by software from the paper's tables and supplementary files (Rummagene). Names were converted to human gene symbols, whatever the organism studied; row order is not kept.

Genes (187): ABT1, ALKBH6, ANKRD60, AP5S1, APC, APOBEC1, ARIH2, ATP23, ATRNL1, B3GNT8, BEND3, BPIFB6, BRDT, BRI3BP, BTN3A2, BZW1, C1QL3, C1QTNF7, C2orf69, CAMKV, CCDC198, CCDC63, CCN6, CHMP4C, CISD1, CSF3, CTSW, CWF19L1, DEMA1, DIPK1C, DKK4, DND1, DPPA2, EEF1AKMT3, EMC9, ERICH6B, ETFDH, EXOSC5, FLOT1, FUT2, FUT9, GCSH, GGT7, GIP, GLT8D1, GUCY2C, GYPA, HJV, HLA-A, HLA-DMA, HLA-DOA, HLA-DPB1, HLA-DQB1, HLA-DRA, HLA-DRB1, HLA-DRB5, HM13, HNRNPUL2, HORMAD1, HOXA13, HOXA5, HOXB1, HOXB13, IL9, IMPG1, ITIH1, ITIH4, IZUMO1, KCNH6, KCNH7, KCTD10, KIF25, KLF12, KLHL1, KNOP1, LACRT, LATS2, LGALS13, LIG3, LPA, LRRC37A2, LTC4S, MALT1, MAPK8IP1, MAPT, MGMT, MICB, MKRN2, MPI, MRPL39, NAA40, NCR3, NKX6-1, NLRP10, NR1I2, NTN5, NXNL2, ODAPH, OLIG2, OR51E2, ORMDL1, OTOL1, OTX2, PARG, PDE6H, PDILT, PEPD, PGK2, PITPNA, PKNOX1, PLEKHG6, PLEKHM1, POU5F1, PPIB, PROCR, PRR4, PSORS1C1, PUS7L, RAN, RANBP1, RASD2, RBM46, REG4, RFT1, RLIG1, RNASE8, RNF213, RNF39, RNF40, RPH3A, RPS26, RTF2, RXRB, SCN10A, SEC61A2, SETD9, SF1, SGSM3, SIRT5, SLC35G3, SLC3A1, SMARCE1, SNAPIN, SP7, SPAG7, SPATA33, SPG7, SPO11, SRP72, SRR, SST, STAT6, STH, STRA8, SUCO, SYNPR, TAB2, TAP2, TAS2R41, TBC1D4, TGM4, TNP1, TOR1AIP1, TPD52L3, TRAPPC2L, TRIM72, TRPM8, TSFM, TSR1, TTLL3, TWF1, UBAP2, UBD, UGT2A3, ULK3, VARS2, WDR82, WNT8B, YBEY, ZBTB5, ZFAT, ZIM3, ZNF333, ZNF7, ZP4, ZPLD1, ZSWIM5
Column: pcbi.1005033.s013.xlsx-gwascat_snps_linksTue_Apr_26_20-Ensembl_ID
Caption: in the NHGRI GWAS catalog; 274 of those SNPs mapped to the eQTL network (**S1 Table**)  All network edges for NHGRI-GWAS SNPs.(XLSX)  Click here for additional data file

Genes (191): ABT1, ALKBH6, ANKRD60, AP5S1, APC, APOBEC1, ARIH2, ATP23, ATRNL1, B3GNT8, BEND3, BPIFB6, BRDT, BRI3BP, BTN3A2, BZW1, C1QL3, C1QTNF7, C2orf69, CAMKV, CCDC198, CCDC63, CCN6, CHMP4C, CISD1, CSF3, CTSW, CWF19L1, DEMA1, DIPK1C, DKK4, DND1, DPPA2, EEF1AKMT3, EMC9, ERICH6B, ETFDH, EXOSC5, FLOT1, FUT2, FUT9, GCSH, GGT7, GIP, GLT8D1, GUCY2C, GYPA, HJV, HLA-A, HLA-DMA, HLA-DOA, HLA-DPA1, HLA-DPB1, HLA-DQA2, HLA-DQB1, HLA-DQB2, HLA-DRA, HLA-DRB1, HLA-DRB4, HLA-DRB5, HM13, HNRNPUL2, HORMAD1, HOXA13, HOXA5, HOXB1, HOXB13, IL9, IMPG1, ITIH1, ITIH4, IZUMO1, KCNH6, KCNH7, KCTD10, KIF25, KLF12, KLHL1, KNOP1, LACRT, LATS2, LGALS13, LIG3, LPA, LRRC37A2, LTC4S, MALT1, MAPK8IP1, MAPT, MGMT, MICB, MKRN2, MPI, MRPL39, NAA40, NCR3, NKX6-1, NLRP10, NR1I2, NTN5, NXNL2, ODAPH, OLIG2, OR51E2, ORMDL1, OTOL1, OTX2, PARG, PDE6H, PDILT, PEPD, PGK2, PITPNA, PKNOX1, PLEKHG6, PLEKHM1, POU5F1, PPIB, PROCR, PRR4, PSORS1C1, PUS7L, RAN, RANBP1, RASD2, RBM46, REG4, RFT1, RLIG1, RNASE8, RNF213, RNF39, RNF40, RPH3A, RPS26, RTF2, RXRB, SCN10A, SEC61A2, SETD9, SF1, SGSM3, SIRT5, SLC35G3, SLC3A1, SMARCE1, SNAPIN, SP7, SPAG7, SPATA33, SPG7, SPO11, SRP72, SRR, SST, STAT6, STH, STRA8, SUCO, SYNPR, TAB2, TAP2, TAS2R41, TBC1D4, TGM4, TNP1, TOR1AIP1, TPD52L3, TRAPPC2L, TRIM72, TRPM8, TSFM, TSR1, TTLL3, TWF1, UBAP2, UBD, UGT2A3, ULK3, VARS2, WDR82, WNT8B, YBEY, ZBTB5, ZFAT, ZIM3, ZNF333, ZNF7, ZP4, ZPLD1, ZSWIM5
Column: pcbi.1005033.s013.xlsx-gwascat_snps_linksTue_Apr_26_20-hgnc_symbol
Caption: in the NHGRI GWAS catalog; 274 of those SNPs mapped to the eQTL network (**S1 Table**)  All network edges for NHGRI-GWAS SNPs.(XLSX)  Click here for additional data file

Paper: PMC5019382
